Paper: PMC11424378
Source: Rummagene, which extracts columns of genes from supplementary tables. Genes are given as human symbols even where the study used another organism, and not in the table's order.

Column: fonc-14-1409627.nxml-Table_1-Biomarkers
Genes (13): PROX1 ESAM SCN8A IGF1R AQP5 IMP3 VEGFD CDX2 FLT4 PTP4A3 SERPINH1 AQP1 AQP3
